Paper: PMC2744660
Source: Rummagene, which extracts columns of genes from supplementary tables. Genes are given as human symbols even where the study used another organism, and not in the table's order.

Column: 1477-5956-7-29.nxml--Gene_name
Caption: gel, and picked and identified spots as described in Materials and Methods. We identified 4**2**  Spots identified by mass spectrometryKRT6CPKM2ANXA2ATP5BKRT6AKRT14LMNAKRT8SFNPI5KRT18CDKN2AKRT7LGALS7HSPA1AEFHD2VIL2HSPB1EEF1DPPA1KRT10ENO1PARK7HSPA9PRDX3
Genes (25): ATP5F1B CDKN2A HSPA9 EZR KRT7 LGALS7 SFN KRT6A PPA1 LMNA PARK7 PKM KRT14 KRT6C HSPB1 PRDX3 HSPA1A KRT8 KRT10 EEF1D EFHD2 ANXA2 KRT18 ENO1 SERPINB5
